Paper: PMC3766266 (part 43 of 105)
Gene lists read by software from the paper's tables and supplementary files (Rummagene). Names were converted to human gene symbols, whatever the organism studied; row order is not kept.

Column: 1476-4598-12-70-S6.xlsx-c2_all_v3_1_symbols_7ARACNE_FAe-Unnamed_79
Genes (1242): A2M, AASS, ABAT, ABCA13, ABCC3, ABCG1, ABCG2, ABHD4, ABHD5, ABLIM1, ABRACL, ACAT1, ACOX1, ACP2, ACSL1, ACSL4, ACTA2, ADAMTS6, ADCY1, ADCY7, ADGRL2, ADGRL3, ADK, ADM, AFF1, AGBL5, AGGF1, AGMAT, AHCYL1, AHRR, AIG1, AKAP1, AKR1B1, AKR1B10, ALDH1A1, ALDH2, ALDH3B1, ALDH4A1, ALDH7A1, ALDH9A1, ALPL, ANAPC15, ANG, ANKMY1, ANP32E, AP1B1, APBB2, APC, APOA1, APOC3, APOH, AQP3, ARAF, ARF4, ARF5, ARG2, ARHGAP11A, ARHGAP36, ARHGEF12, ARHGEF6, ARID4B, ARK2C, ARL4A, ARL6IP1, ARMC8, ASPH, ASPM, ASS1, ATF2, ATL3, ATP2B1, ATP5PB, AURKB, AXL, B2M, B3GALNT1, B3GNT9, B4GALT3, B4GALT4, BACH1, BAG2, BAG3, BARHL1, BARX2, BBLN, BBX, BCAR1, BCAS3, BCL7A, BHMT2, BIN1, BLK, BLOC1S2, BLVRB, BMAL1, BORCS8, BPNT2, BRSK2, BTG1, BUB3, BZW1, C10orf88, C18orf54, C1QL1, C1QTNF3, C1QTNF6, C1S, C2, C9, CA14, CA2, CA9, CACNA1C, CACNG4, CACNG5, CAD, CADM1, CADM4, CALB2, CALD1, CALM3, CAMSAP1, CAND2, CANX, CARD18, CARS1, CASP1, CASP3, CAT, CBLB, CBLC, CBX6, CCDC110, CCDC14, CCL2, CCL5, CCN1, CCNA2, CCNB2, CCND1, CCND3, CCNG2, CCNT1, CCR1, CCR3, CCR4, CCT7, CD180, CD1C, CD22, CD34, CD47, CD48, CD79A, CD9, CDC42, CDC42EP1, CDC42EP4, CDC6, CDH1, CDK1, CDK2AP1, CDK4, CDK6, CDKN1A, CDKN1C, CDKN3, CDT1, CEBPD, CELF1, CENPE, CENPN, CES2, CFAP184, CFI, CFLAR, CHD9, CHEK1, CHI3L1, CHKA, CHMP2A, CHMP5, CHN1, CHRD, CHRNE, CHST14, CHTF18, CIMIP4, CIP2A, CIT, CITED1, CITED2, CKAP4, CLDN1, CLDN19, CLDN4, CLDN6, CLDN8, CLDND1, CLEC16A, CLIC1, CLN6, CLPP, CLVS1, CMC2, CNN2, CNOT7, COL14A1, COL23A1, CORO1C, COX7A2L, COX7B2, COX7C, COXFA4L3, CP, CPA4, CPSF1, CPT1C, CRABP1, CRIP2, CRKL, CRX, CSPG5, CSTA, CTAGE1, CTBP2, CTNNB1, CTSH, CTSL, CTTN, CUL4B, CUL5, CXCL2, CXCL5, CXCL6, CXCL8, CXCL9, CYB5R1, CYBB, CYC1, CYP3A5, CYP4F8, CYP51A1, DAB2, DACH2, DAG1, DAGLB, DAPL1, DCK, DCN, DCT, DCTN5, DDA1, DDIT3, DDIT4, DDR1, DDT, DDX18, DDX39A, DDX3X, DDX3Y, DDX54, DECR1, DEF8, DENND1C, DENND2B, DEPDC1, DEPTOR, DESI2, DHCR7, DHRS1, DHRS11, DHRS2, DHRS4, DHRS7B, DIP2A, DIS3L, DKC1, DLGAP5, DLX5, DMPK, DNA2, DNAAF5, DNAI7, DNAJB11, DNASE1L1, DNM2, DOK6, DOP1B, DPYS, DR1, DSG2, DSTN, DUSP3, DUSP5, DUSP6, DUT, DYNC1H1, DYNLL1, DYNLT1, DYRK2, E2F3, E2F6, ECT2, EDAR, EDEM1, EDN2, EDNRB, EEF1A2, EEF1D, EEF2, EFEMP1, EFHC2, EFNB2, EGFR, EGLN3, EGR2, EHBP1L1, EIF2AK2, EIF3C, EIF3D, EIF4EBP1, EIF5A2, ELL, ELL2, EMB, EN1, ENPP6, ENSA, EPAS1, EPHA8, EPHB1, ERAL1, ERAP1, ERI2, ESD, ESPL1, ESRP1, ETHE1, ETV2, EVPL, EXOC3, EXT1, F2RL1, F2RL2, F3, FAABTP, FABP4, FABP5, FABP9, FADS3, FAH, FAM107B, FAM120A, FAM13A, FAM169A, FAM32A, FAM8A1, FANCM, FARSB, FBXO5, FBXW11, FCGRT, FERMT2, FFAR1, FGF2, FGFBP1, FGFR1, FGFR3, FGG, FGL1, FHIP2A, FHL1, FLNB, FLOT2, FLRT3, FOSB, FOSL2, FOXJ1, FOXK2, FOXN3, FOXS1, FREM2, FRMD6, FRZB, FUT4, FZD4, FZR1, GAB2, GABRB3, GADD45G, GAMT, GAS1, GATM, GBP1, GCH1, GDI2, GDPD1, GFOD1, GGT5, GJB5, GLA, GLCE, GLRA1, GLUL, GNA14, GNB3, GNG11, GNG2, GNG7, GNG8, GNGT1, GNMT, GPAA1, GPC1, GPC6, GPI, GPLD1, GPR174, GPR21, GPR37, GRAMD2B, GRB10, GRB2, GRIN2A, GRIN2C, GRN, GSS, GSTA4, GSTM1, GSTM3, GSTP1, GTPBP2, GYPC, H2AC20, H2BC11, H2BC13, H3-3A, H3-3B, H4C13, H4C14, H4C8, HAS2, HAUS2, HBB, HBEGF, HBG2, HBM, HDAC10, HDAC2, HDGFL1, HEBP2, HEMK1, HERPUD1, HEXA, HEXB, HIPK2, HIVEP1, HIVEP2, HLA-A, HLA-DMA, HLA-DMB, HLA-DPA1, HLA-DPB1, HLA-DRB5, HMBS, HMGB2, HMGB3, HMGCS1, HMMR, HMX2, HNRNPC, HNRNPU, HOXA10, HOXA9, HOXB3, HOXB8, HPN, HPRT1, HS3ST1, HS6ST2, HSD17B1, HSD17B3, HSD17B6, HSPA1A, HSPA4, HTRA2, HTRA3, HUS1, HYCC1, HYOU1, ICAM1, ICOSLG, IDH1, IDH2, IFNA1, IFNAR2, IFNB1, IFNGR1, IFRD1, IGF1R, IGF2, IGF2BP3, IGFALS, IGFBP3, IGFBP7, IGSF21, IGSF3, IL10RB, IL15, IL17D, IL17RD, IL18R1, IL1R1, IL20, IL20RA, IL2RB, IL2RG, IL4R, IL5RA, IMPDH1, IMPDH2, INIP, INO80B, INO80D, INPP1, IRF9, ISCA1, ISCU, ISOC1, ITGA4, ITGA5, ITGAV, ITGB3, ITGB4, ITGB8, ITK, ITM2A, ITPR1, ITPR3, ITSN1, IVNS1ABP, JAK1, JAKMIP2, JAML, JAZF1, JRK, JUN, JUNB, KAT2A, KCNAB2, KCNE3, KCNJ5, KCNK10, KCNMA1, KCTD3, KDELR1, KDR, KHDRBS1, KIF15, KIF20A, KIF21A, KIF9, KIFC3, KLF13, KLF2, KLF5, KLHL23, KLHL24, KLRD1, KNG1, KPNA2, KPNA4, KRT13, KRT15, KRT23, KRT81, KRTAP9-4, KSR1, LACTB, LAD1, LAMA5, LAMB3, LAMP2, LAPTM5, LBX2, LDB1, LDB3, LDOC1, LGR5, LILRB3, LIMCH1, LIPA, LMBR1, LNPEP, LPAR4, LRRC8B, LRRC8C, LSM5, LSR, LTK, LY75, LYN, MAD1L1, MAD2L1BP, MAF, MAFF, MAFG, MAG, MAGED1, MAN1B1, MAN2C1, MANEA, MAP2K1, MAP2K2, MAP6D1, MAPK1, MAPK13, MAPKAPK3, MAPT, MARCO, MAT2B, MAZ, MCL1, MCM2, MCM7, MCM8, MCM9, MCTS1, MDH2, MED7, MEIS1, MELK, MEPCE, MET, MFGE8, MGAT1, MGAT2, MGMT, MGST2, MIB1, MICA, MILR1, MLST8, MMP10, MMP12, MMP13, MMP8, MN1, MOCS3, MPHOSPH6, MPP1, MPPE1, MR1, MRE11, MRFAP1, MRPL49, MRPS18B, MRPS9, MSL2, MSR1, MT1H, MT1X, MTA1, MTHFD1, MTHFD2, MTMR9, MTRES1, MTREX, MTUS1, MXI1, MYBL2, MYC, MYD88, MYDGF, MYH10, MYH7, MYH9, MYL1, MYL12B, MYL3, MYO10, MYO1D, MYO5C, MYO9B, NAP1L1, NAP1L3, NAV3, NCEH1, NCKAP1, NDN, NDRG2, NDUFA12, NDUFAF7, NDUFS2, NDUFS5, NEB, NECTIN1, NECTIN2, NEK3, NEK4, NEK8, NET1, NEXN, NF1, NF2, NFE2L3, NFYC, NHERF1, NHP2, NHSL1, NIBAN2, NKX2-5, NLN, NMB, NME7, NMU, NNMT, NOL8, NOMO1, NOP10, NPBWR2, NPL, NPR1, NPTX1, NR1D1, NR2F2, NR2F6, NTF3, NTHL1, NUDT12, NUDT5, NUF2, NUP160, NUP214, NUTF2, NXT1, ODF2, OLIG1, OPHN1, OPN3, OPTN, OR12D2, OR2T4, OR8J1, ORC1, OSBPL1A, OSGIN2, OSM, OSR2, OTUD3, OTUD6B, P4HA2, PANX1, PARP1, PARP3, PATZ1, PAX5, PBK, PC, PCBP2, PCDHGA8, PCF11, PCM1, PCNA, PCNX2, PCYT1A, PCYT1B, PDE2A, PDGFA, PDK3, PDLIM3, PDP1, PDXK, PELI2, PERP, PFKFB1, PFKL, PFKP, PGGHG, PGK1, PGLS, PGLYRP1, PHB1, PHF21A, PHKG2, PHLPP1, PHOX2B, PHTF2, PI3, PIAS3, PID1, PIGQ, PIK3C2A, PIK3CD, PIK3R1, PKN1, PLA2G2A, PLAC8, PLCG2, PLG, PLOD3, PLPP1, PLPP3, PMAIP1, PML, PNMA2, PNRC1, PODN, POLD1, POLH, POLN, POLR2D, POLR2H, POLR3D, PON2, POP7, PPA1, PPARGC1A, PPAT, PPFIA3, PPIB, PPIF, PPL, PPM1K, PPOX, PPP1CB, PPP1R16B, PPP1R3C, PPP2CA, PPP2CB, PPP2R2A, PPP2R5A, PPP2R5D, PRDX4, PRELID1, PRICKLE2, PRKACG, PRKAR1A, PRKCA, PRKCSH, PROCR, PRPF19, PRPS1, PRR9, PRRC2A, PRSS22, PRSS3, PRXL2A, PSAP, PSMB6, PSMB8, PSMB9, PSMC1, PSMC3, PSMC4, PSMD10, PSMD7, PSMD8, PSMD9, PSME4, PSTPIP1, PSTPIP2, PTCD3, PTCH2, PTEN, PTGFR, PTGIS, PTK2, PTPN12, PTPN22, PTPN6, PTPRC, PTPRN2, PXN, PYCARD, QKI, QPCT, RAB11FIP2, RAB1A, RAB27A, RAB3B, RAD50, RAD51AP1, RAF1, RALGAPA2, RAPGEF6, RASGRP2, RB1, RB1CC1, RBBP4, RBM8A, RC3H2, RCC2, REC8, REPS2, RESF1, REV3L, RFC3, RFC4, RFK, RFX7, RFXAP, RGS16, RGS2, RHEX, RHOBTB3, RIC8B, RIN2, RNASEH2A, RNF115, RNF128, RNF144B, RNF19B, RNF43, RNF7, RORA, RP9, RPA3, RPL10, RPL13, RPL13A, RPL19, RPL22, RPL27, RPL29, RPL36A, RPLP0, RPLP2, RPS13, RPS15, RPS28, RPS4X, RPS6KA5, RPSA, RRM2, RSRP1, RUVBL2, S100A10, S100P, S1PR1, S1PR5, SAMHD1, SAP18, SAP30BP, SAV1, SAYSD1, SCGB1D2, SCRN3, SDC4, SDHA, SEC14L1, SEC24B, SELPLG, SEMA3B, SEMA7A, SEPTIN6, SERPINB5, SERPINB6, SERPINB7, SERPINB9, SERPINE1, SERPINH1, SESN3, SFI1, SFPQ, SFRP5, SGCB, SGMS1, SGSH, SGTB, SH3BGRL, SHC4, SHH, SIAH2, SIK1, SKP1, SKP2, SLAIN1, SLC13A3, SLC15A2, SLC16A5, SLC16A6, SLC18A3, SLC1A4, SLC20A1, SLC25A1, SLC25A16, SLC25A30, SLC26A4, SLC29A1, SLC2A3, SLC2A8, SLC32A1, SLC35A1, SLC35B2, SLC37A2, SLC38A1, SLC38A3, SLC44A4, SLC46A2, SLC66A3, SLC6A12, SLC7A6OS, SLC9A2, SLPI, SLX4IP, SMAGP, SMC6, SNRK, SNRPF, SNUPN, SNX18, SNX4, SOCS2, SOCS3, SOD1, SOD3, SON, SORD, SOS1, SOX15, SPC25, SPDYE5, SPG21, SPHKAP, SPINK8, SPON1, SPRY1, SRD5A1, SRGAP1, SRP72, SRPRA, SRPRB, SRPX, SRSF4, SRSF6, SS18L2, SSBP2, SSH3, ST7L, ST8SIA4, STAM, STARD7, STAT1, STAT3, STAT5B, STBD1, STIP1, STK17B, STMN3, STS, STX1A, STX5, STX6, STXBP2, SUCLG2, SULF1, SULT1E1, SULT2B1, SULT4A1, SUPT4H1, SUPT5H, SWAP70, SWT1, SYCP1, SYNGR1, SYNJ2, SYT5, TAC1, TAF9, TAGAP, TAGLN2, TAP1, TARBP1, TARP, TBC1D15, TBC1D9, TBCE, TCEANC, TCF7L2, TDO2, TEP1, TES, TESMIN, TEX15, TFB2M, TFCP2, TFPI2, TGFB1I1, TGFBR3, TGIF1, TGIF2, THBD, THBS2, THOP1, THRSP, THYN1, TIMELESS, TIMM17A, TIMM9, TIMP2, TIMP4, TKT, TLE2, TLE5, TLK2, TLR3, TMED5, TMEFF1, TMEM121, TMEM143, TMEM147, TMEM171, TMEM176A, TMEM38B, TMEM98, TMEM9B, TMPRSS15, TMT1A, TNFRSF14, TNFRSF21, TNFRSF8, TNFSF13, TNKS, TNNI1, TNNT2, TNNT3, TNPO1, TNS1, TOB2, TOMM20, TOMM70, TOP1MT, TOP2A, TPR, TPST2, TRAF1, TRAF5, TRAM1, TRHDE, TRIB1, TRIB3, TRIM23, TRIM25, TRIM36, TRIM5, TRIP13, TRMT112, TRMT61A, TRPV6, TSC22D1, TSC22D3, TSLP, TSPAN3, TSPAN31, TTC22, TTC9, TTL, TTN, TUBA4A, TUBB, TUFT1, TUSC3, TXNRD1, TYMS, TYRO3, TYRP1, U2AF1, UBA1, UBA2, UBA52, UBE2B, UBE2C, UBE2I, UBE2L3, UBE2S, UBE2U, UBLCP1, UCP2, UGDH, UNC119, UNC50, UNG, UPF3B, UPP1, USP14, USP34, USP6NL, UTP25, VAMP1, VARS1, VAT1, VAV3, VCAM1, VCAN, VCF1, VDAC3, VGF, VGLL2, VIM, VKORC1L1, VTCN1, VWF, WASF1, WASL, WDR12, WDR82, WFIKKN2, WNT10A, WNT5A, WSB1, WSB2, XTBD1, YBX1, YLPM1, YPEL2, YPEL3, YWHAB, ZBTB18, ZDHHC2, ZDHHC24, ZFP36, ZFP36L1, ZFP42, ZFR, ZFTRAF1, ZFYVE9, ZIC3, ZMAT3, ZNF143, ZNF235, ZNF320, ZNF345, ZNF410, ZNF583, ZNF667, ZNF711, ZNF777, ZNF84, ZNF880, ZYX

Column: 1476-4598-12-70-S6.xlsx-c2_all_v3_1_symbols_7ARACNE_FAe-Unnamed_80
Genes (1217): ABCA3, ABCA8, ABCB6, ABCC2, ABR, ACAA2, ACAN, ACAP2, ACHE, ACOT2, ACP1, ACP6, ACSL5, ACSM3, ACTA1, ACTB, ACTG1, ACVRL1, ADAM23, ADAM33, ADCY2, ADD3, ADGRG3, ADHFE1, ADIG, ADORA3, AFDN, AFF1, AFG2A, AGAP1, AGR2, AHR, AJUBA, AKAP1, AKAP12, AKAP13, AKR1A1, AKR1B10, ALAS1, ALDH1L1, ALDH7A1, ALDH9A1, ALDOB, ALKAL1, ALKAL2, ANAPC11, ANGEL2, ANK3, ANKRD39, ANKRD9, ANOS1, ANP32A, ANP32B, ANXA4, APBB2, APC, APLP2, APOD, APOE, APOL2, APP, ARAF, ARFGAP3, ARG1, ARHGAP29, ARHGEF10, ARHGEF26, ARID3B, ARID4B, ARID5B, ARL5C, ARMC8, ARMCX2, ARNT2, ARPC5L, ARPP19, ARSL, ARTN, ASAH1, ASB15, ASGR2, ASPN, ASTN2, ATF3, ATP10B, ATP11A, ATP1B1, ATP5MF, ATP6V0A2, ATP6V0E1, ATP6V1C1, ATP7B, ATP8A1, ATXN1, ATXN7L3B, AURKA, AURKB, B3GNT8, B4GALNT1, BAX, BBLN, BCAS2, BCKDHA, BCL3, BCLAF1, BCOR, BIK, BLCAP, BLTP2, BMP5, BMP7, BMP8A, BMPR2, BNIP3, BNIP3L, BRCA1, BST1, BTBD1, BTD, BUB1, BUB1B, C1RL, C1orf115, C3AR1, C5orf15, CA10, CA14, CA5A, CABLES1, CACNG4, CADM1, CALD1, CALM1, CALR, CAMK2D, CAP1, CAPZA1, CARS1, CASP2, CASP6, CASP7, CASQ2, CAV1, CAV2, CBX7, CCDC80, CCNA2, CCNB2, CCNG2, CCNT1, CCR2, CCR4, CCT6A, CD14, CD160, CD163, CD164, CD180, CD1D, CD276, CD320, CD44, CD81, CD83, CDA, CDC25A, CDC34, CDC40, CDC42EP1, CDC5L, CDH1, CDH3, CDK20, CDK5, CDK5R1, CDKN1A, CDKN1C, CDO1, CDT1, CEACAM1, CEACAM3, CEBPD, CELF2, CENPU, CEP135, CEP43, CEP55, CEP57, CEP68, CES2, CFAP251, CFAP45, CFAP97, CFLAR, CGA, CHAF1A, CHLSN, CHRAC1, CHST10, CHST2, CITED1, CITED2, CITED4, CLDN1, CLDN2, CLDN7, CLDN8, CLTA, CLTB, CLTC, CLU, CMIP, CNGA4, CNN1, CNPY4, CNR1, COL12A1, COL13A1, COL1A1, COL1A2, COL2A1, COL4A5, COL5A3, COL6A1, COLEC12, COLGALT1, COMP, CORO1A, COX5A, COX6B1, COX7A2, CPA4, CPB1, CPPED1, CPVL, CRABP1, CRACDL, CREB1, CREB3, CREB3L4, CREBRF, CRHBP, CRYAB, CSK, CSNK1G3, CTLA4, CTRB1, CTSB, CTSC, CTTN, CUL1, CXADR, CXCL10, CXCL14, CXCL5, CXCL8, CXCL9, CXCR3, CYB5A, CYBRD1, CYC1, CYFIP2, CYGB, CYP11A1, CYP2S1, CYTH1, CYTIP, DBNL, DCT, DCTN1, DDI2, DDX5, DDX51, DENR, DGLUCY, DHFR, DHPS, DHRS7, DHX40, DHX9, DIAPH2, DIPK1A, DIRAS1, DISC1, DNAAF3, DNAJB13, DNAJB9, DNAJC15, DNAJC17, DOCK11, DOCK4, DOLK, DPYSL2, DRD3, DSC2, DUOX2, DUSP14, DYM, E2F2, ECHDC2, ECT2, EDN2, EDN3, EEF1A2, EFHD1, EGFR, EIF1AD, EIF2S1, EIF3A, EIF3F, EIF3H, EIF4G1, EIF5A2, ELAVL3, ELN, ELOVL6, EMC1, ENDOU, ENO1, ENTPD2, EP300, EPB41L1, EPB41L2, EPB41L4B, EPHA2, EPHB3, EPHB6, EPN3, EPRS1, EPS15, EPS8L1, ERCC1, ERICH1, ERRFI1, ESPN, ESR1, ESRRB, ETFB, ETFDH, EWSR1, EXPH5, EYA1, EZR, F2, FABP4, FABP5, FAS, FASLG, FASN, FCGR3B, FCN2, FDPS, FFAR3, FGA, FGF12, FGF19, FGF23, FGF6, FGFR4, FHL1, FHL2, FHOD1, FKBP4, FMR1, FNDC5, FOS, FOSL2, FOXC1, FOXD1, FOXI2, FOXS1, FPGT, FPR1, FREM2, FRMD4B, FSCN2, FST, FTL, FZD2, FZD6, GAB1, GADD45A, GADD45G, GALC, GALE, GALM, GALNT2, GATA3, GATA5, GATM, GBP1, GBP2, GCLM, GDA, GDE1, GFRA1, GGA3, GGTA1, GHRL, GINM1, GINS3, GJA1, GLB1, GLDN, GLMP, GLRX, GM2A, GMNN, GNAI1, GNAS, GNB4, GNG2, GNGT2, GNS, GORASP2, GP2, GPAA1, GPR137B, GPR161, GPR180, GPRASP3, GPRC5B, GREB1, GRIK3, GRIN2B, GRIP2, GRK2, GRK4, GRN, GSN, GSS, GSTO1, GTF3C4, GUCY1A1, GUCY1B1, GXYLT1, H1-2, H2BC12L, H2BC15, H2BC18, H4C14, H4C2, H4C8, HBP1, HCLS1, HDIP1, HECW2, HEPACAM2, HEPHL1, HERC4, HES2, HGD, HIGD1A, HIPK1, HIPK2, HK1, HK2, HLA-B, HLA-DOB, HLA-DPB1, HLA-DRB1, HMGA1, HMGA2, HMGCR, HMGN3, HMMR, HNRNPA1, HNRNPDL, HOMER3, HOXA7, HOXC11, HP1BP3, HPCAL1, HPGD, HPGDS, HPS6, HSD11B2, HSD17B11, HSD17B6, HSD3B1, HSH2D, HSPA2, HSPB1, HSPB7, HSPG2, HTATSF1, IAH1, ICAM1, ID3, IDH1, IDH2, IDO1, IFI44, IFIT2, IFITM1, IFITM2, IFNA17, IFNA2, IFNA21, IFNAR1, IFNAR2, IFT20, IGF1, IGF2BP1, IGF2BP3, IGFBP1, IGFBP7, IKBKG, IKZF2, IL11, IL11RA, IL15, IL16, IL17B, IL6R, IL6ST, INHBE, INPP5E, INPPL1, INSR, INTS13, IPO7, IRF7, IRF8, IRX3, IRX5, ISLR, ISLR2, ITGA5, ITGA8, ITGAL, ITGB6, IYD, JAK2, JAM3, JARID2, JUN, KAT7, KAZN, KCND3, KCNH2, KCNJ14, KCNJ4, KCNK1, KCNMB3, KCTD5, KDF1, KDM1A, KDM7A, KEL, KIAA0930, KIF11, KIF23, KIF2A, KIF2B, KIF4A, KIZ, KLHL7, KMT2C, KPNB1, KRAS, KRCC1, KRT14, KRT16, KRT19, KRTAP9-2, KRTAP9-8, LAMA1, LAMA3, LAMC2, LCK, LDHA, LDLR, LDLRAD4, LEF1, LEKR1, LEPR, LGALS2, LHX6, LILRB3, LILRB4, LIMK2, LIMS2, LITAF, LMCD1, LMNA, LMO7, LPIN1, LRRC32, LRRFIP1, LTA, LTB, LTN1, LUM, LYRM7, MACF1, MACROH2A1, MAD2L1, MAFA, MAGED1, MAMDC2, MAN1A1, MAP2K2, MAP2K7, MAP3K14, MAPK1, MAPK3, MARCO, MARF1, MC3R, MCCC1, MCHR1, MCM5, MCOLN2, MCTS1, MDC1, ME1, MED15, MED27, MESP2, METTL6, MGAT1, MGAT2, MGP, MITF, MLEC, MLF1, MLPH, MMP15, MMUT, MOB2, MPHOSPH6, MR1, MRC1, MRE11, MRPL12, MRPL16, MRPL52, MRPS17, MRPS30, MSH3, MSMB, MT1M, MTAP, MTFP1, MTHFD1, MTHFR, MTUS2, MXD1, MXI1, MXRA5, MXRA8, MYB, MYBPC1, MYCL, MYCN, MYD88, MYH6, MYL12B, MYLK2, MYO1A, MYO1B, MYO1F, MYOM1, MZT1, NAA50, NAP1L4, NASP, NCAN, NCAPH, NCAPH2, NCF4, NCOA3, NDC1, NDC80, NDFIP1, NDRG2, NDST4, NDUFA13, NDUFA7, NDUFAF1, NDUFS1, NDUFS6, NEBL, NECTIN2, NEDD4L, NEGR1, NELL2, NEUROD1, NFE2L3, NFIB, NFIC, NFIL3, NFKB2, NFKBIA, NFKBIZ, NGDN, NINL, NIPA1, NMI, NOP53, NOVA1, NPAS2, NPAS4, NPC2, NPSR1, NPTX2, NQO1, NR1D1, NR3C1, NR4A1, NREP, NRP2, NSMAF, NT5C3A, NT5E, NTPCR, NTSR2, NUCB1, NUDC, NUDT15, NUDT3, ODF2L, OGFOD1, OGT, OLFM1, OLFM4, OPHN1, OPTN, OR52B6, OR8U3, ORC1, ORC5, ORM1, ORM2, OSMR, OSR1, OTC, OTUD4, OVOL2, OXA1L, P2RX5, P3H2, P3H3, P4HA2, PA2G4, PAFAH1B3, PARD6G, PATJ, PAWR, PBX2, PBX3, PCCA, PCCB, PCGF1, PCGF2, PCLAF, PCNA, PCNT, PCYT2, PDCD4, PDE1B, PDE3A, PDGFB, PDGFRA, PDP1, PDZD11, PDZK1, PEA15, PEG3, PELI1, PEX16, PGGHG, PGK1, PGS1, PHIP, PI15, PIF1, PIGY, PIGZ, PIK3CD, PIK3CG, PIK3R2, PIM1, PIM3, PIWIL1, PKHD1L1, PKN1, PLA2G2A, PLAUR, PLCB2, PLEKHG2, PLET1, PLK3, PLOD2, PLPP1, PLPP6, PLTP, PLXNC1, PMAIP1, PMEL, PNOC, PNP, POFUT1, POLA1, POLQ, POLR1B, POLR1C, POLR2E, POLR2I, PON2, PPA1, PPARD, PPP1CA, PPP1CB, PPP1CC, PPP1R11, PPP1R26, PPP2R1A, PPP2R3A, PPP2R5B, PPP3CC, PPT1, PRDM4, PRDX2, PRDX3, PRDX6, PRELP, PRKACA, PRKAR2B, PRKCD, PRKCI, PRKN, PRNP, PRPF4, PRPSAP1, PRR13, PRR16, PRRC2C, PRRX1, PSAP, PSEN2, PSMA1, PSMA4, PSMA6, PSMB2, PSMB9, PSMC5, PSMD11, PSMD12, PSMD5, PSMD8, PSME4, PSMF1, PTGER3, PTK2B, PTPN13, PTPRK, PTPRR, PTTG1IP, PUF60, PVALB, PWWP2B, PYGL, QSOX1, R3HCC1L, RAB11A, RAB11FIP3, RAB14, RAB26, RAB40B, RAB5C, RAB5IF, RAB9B, RABGAP1L, RAC2, RACGAP1, RAD51, RAG1, RAG2, RANBP1, RAP1GDS1, RARA, RARB, RARRES1, RASAL1, RASGRF2, RASGRP2, RBBP8, RBM12, RBM3, RCAN1, RCHY1, REEP6, RELA, REM2, RER1, RERG, RFC2, RFC5, RFLNB, RFXANK, RGS10, RGS13, RHCG, RHOA, RHOB, RHOH, RILP, RIN3, RIPK3, RIT1, RNASE1, RNF139, RNF166, RNF217, RNPS1, RPA1, RPL10A, RPL12, RPL23A, RPL30, RPL37A, RPLP0, RPLP1, RPS14, RPS15A, RPS20, RPS24, RPS27A, RPS28, RPS3, RPS4Y1, RPS6KB2, RPTOR, RRAGD, RRAS2, RSRC2, RTKN2, RTL8C, RTN4IP1, RUBCN, RUNX1, RXRA, S100A10, S100A14, SAC3D1, SAMD9L, SAP30, SAR1A, SAT1, SAYSD1, SCAMP1, SCARB2, SCG3, SCYL2, SDHA, SEC23A, SEC62, SELP, SEMA4A, SERPINE1, SERTAD4, SET, SETX, SFN, SFPQ, SFTPC, SGCA, SGIP1, SGMS2, SGPL1, SH3BGR, SH3BGRL, SH3KBP1, SHB, SHC1, SIDT1, SKIC2, SLC15A5, SLC16A1, SLC16A14, SLC18B1, SLC1A4, SLC20A2, SLC22A17, SLC24A3, SLC26A6, SLC29A1, SLC29A4, SLC2A10, SLC2A3, SLC35D1, SLC35F6, SLC39A14, SLC40A1, SLC43A1, SLC4A11, SLC4A4, SLC52A2, SLC5A3, SLC66A2, SLC6A11, SLC75A1, SLC7A1, SLC7A10, SLC7A6, SMAD1, SMAD3, SMAGP, SMG6, SMR3A, SNAI2, SNRPB, SNRPE, SNRPN, SNTA1, SNX13, SNX24, SOAT1, SOCS3, SOS1, SOX4, SP100, SPAG5, SPAG9, SPEF2, SPON1, SPP1, SPRY1, SQLE, SRD5A1, SREBF1, SRL, SRPK2, SRSF1, SRSF5, SRSF7, SSBP4, SSH1, SSR1, ST3GAL5, ST6GALNAC3, STAM2, STAT3, STAT5A, STAT6, STIP1, STK10, STK25, STRA6, STX17, STXBP1, SUCLG2, SUZ12, SYCE1, SYCP2, SYNE2, SZRD1, TAAR9, TAF1, TAF10, TAP1, TATDN2, TBC1D1, TBC1D8B, TBCK, TBK1, TBL1XR1, TBL2, TCEAL8, TCF15, TCIM, TDRKH, TEAD1, TEP1, TERF1, TFAP2A, TFAP2C, TFCP2L1, TG, TGFBR1, TGIF1, THAP5, THBS1, THOC5, THOP1, TIAM1, TIGAR, TIMP1, TJP2, TK1, TKFC, TLE3, TLR10, TLR4, TM7SF2, TM9SF4, TMBIM6, TMEM143, TMEM204, TMEM248, TMEM255A, TMEM50B, TMEM63A, TMEM97, TMT1A, TNFRSF10C, TNFRSF1A, TNFRSF1B, TNFRSF4, TNFSF9, TNIP1, TOB1, TOB2, TOMM70, TOR1AIP2, TOX3, TPM1, TPR, TPSAB1, TPX2, TRAF3IP2, TRAF4, TRAPPC3, TRAPPC9, TRIB3, TRIM36, TRIM54, TRIM6, TRIM7, TRNP1, TRPM5, TRUB2, TSG101, TSKU, TSLP, TSNAX, TSPAN2, TSPAN31, TSPAN5, TSPAN7, TTC9, TTK, TTLL12, TUBA4A, TUBA8, TUBB, TUBB2B, TUBB6, TUBG2, TUT4, TXNDC5, TYROBP, U2SURP, UBA52, UBE2D2, UBE2G1, UBE2H, UBE2J1, UBE2N, UBE2Q1, UBE2QL1, UBE2T, UCK2, UGT8, UNG, UQCR11, UQCRC2, UQCRFS1, USP32, USP53, VAMP7, VAMP8, VAV1, VCAN, VDR, VIM, VIRMA, VPS45, VRK1, VSX1, WASHC5, WDR62, WDR91, WIPI1, WNT4, WNT5A, WNT5B, WNT7B, WSB2, WT1, WWTR1, XAB2, XPO1, XRN2, YEATS4, YES1, YJU2, YKT6, YPEL2, YPEL3, YWHAZ, YY1AP1, ZBTB1, ZBTB47, ZFYVE27, ZMAT3, ZNF322, ZNF331, ZNF395, ZNF414, ZNF469, ZNF516, ZNF704, ZNFX1, ZSCAN31

Column: 1476-4598-12-70-S6.xlsx-c2_all_v3_1_symbols_7ARACNE_FAe-Unnamed_81
Genes (1205): ABAT, ABCB1, ABCC3, ABCC8, ACOT1, ACOT11, ACP5, ACSL4, ACTA1, ACTL6B, ACTN1, ADAMTS1, ADAMTS5, ADCY9, ADD3, ADGRG6, ADORA1, ADRA2A, ADRA2C, ADRB3, AGPAT5, AGTR2, AHDC1, AHNAK2, AKAP12, AKAP4, AKR1B10, AKR1C1, AKR7A2, AKT1, ALAS1, ALDH3B2, ALDH4A1, ALDOC, AMPD2, AMT, AMZ1, ANGPT2, ANK2, ANKH, ANKRD44, ANP32A, ANP32B, APEX1, APOBEC3G, APOD, APP, AREL1, ARF4, ARHGAP35, ARHGEF11, ARID1B, ARID3A, ARID5A, ARID5B, ARL4A, ARL5B, ARPC1A, ARPC5, ARSF, ARSI, ASF1B, ASL, ATM, ATP1B4, ATP6V0A1, ATP6V0A2, ATP9A, ATXN1L, AURKA, AURKAIP1, AZIN1, BAD, BAIAP2, BAMBI, BASP1, BATF3, BCAP31, BCL2A1, BEST4, BMAL1, BMP6, BMP7, BNIP2, BNIP3, BPTF, BRINP3, BST2, BTG1, BUB3, C1QTNF12, C2orf76, C6orf141, C9orf40, CA1, CA12, CAB39L, CACNA1A, CACNA1F, CACYBP, CADM4, CALB2, CALHM2, CALM2, CAMKK2, CAMSAP2, CAPN5, CAPZA2, CARD10, CASP1, CASP2, CASP3, CASP8, CAVIN1, CBFA2T3, CBFB, CBLB, CCDC51, CCDC69, CCDC85B, CCDC88B, CCDC91, CCL1, CCL2, CCL3L3, CCL5, CCL7, CCN2, CCNA1, CCNA2, CCNB1, CCNB3, CCND2, CCND3, CCNE2, CCNG2, CCNL1, CCPG1, CCR3, CCR5, CCT4, CD151, CD1A, CD1E, CD2AP, CD300A, CD33, CD3D, CD44, CD47, CD48, CD6, CD7, CD81, CD83, CD84, CDC25A, CDC25B, CDC42, CDCP1, CDK1, CDK5RAP1, CDK6, CDKN1A, CDKN1C, CDS1, CDYL, CEACAM6, CEBPB, CEBPD, CELF2, CEMIP2, CENPA, CENPN, CENPU, CERT1, CETN3, CFAP251, CFD, CFH, CFLAR, CGA, CHAF1B, CHCHD3, CHCHD5, CHD1, CHI3L1, CHMP1B, CHN1, CHST10, CHST2, CHTF18, CIRBP, CIRSR, CISH, CKS2, CLASP1, CLPTM1L, CLPX, CLTC, CMBL, CMTM3, CNBP, CNIH2, CNST, CNTN3, CNTNAP1, COA1, COCH, COL21A1, COL2A1, COL4A5, COL8A2, CORO1A, COX10, CPEB1, CPS1, CRADD, CRIM1, CRISP3, CROT, CRYAB, CRYBB2, CSNK1G2, CSTF1, CTH, CTSB, CTSL, CUEDC2, CUL7, CXCL1, CXCL2, CXCL6, CXCL8, CXCL9, CYB5D2, CYP24A1, CYP26A1, CYP26C1, DAB2, DACH1, DBF4, DBP, DCAF15, DCAKD, DCHS1, DCTN5, DDAH1, DDX11, DDX18, DDX3X, DDX46, DEFA6, DENND5A, DENND6B, DESI1, DGAT1, DGAT2, DGKH, DHCR7, DHX8, DIRAS2, DMBX1, DMTF1, DMXL1, DNAJB4, DNASE1L3, DNASE2, DNMT1, DOCK4, DOK1, DONSON, DPEP1, DPF3, DPM1, DPT, DPYS, DROSHA, DSP, DST, DUS1L, DUSP1, DUSP10, DUSP6, DUT, DYNC2I1, DYNLL2, E2F7, E4F1, EBF1, EBNA1BP2, EBP, ECH1, ECHDC2, EDAR, EDDM3A, EDN1, EDN3, EDNRA, EDNRB, EEF1AKMT2, EEF1D, EGFR, EGR1, EGR2, EHD1, EIF3G, EIF4A1, EIF4E, EIF5, ELOVL2, EMC2, EML2, EML3, EMP3, ENO1, ENO2, ENOPH1, ENOX1, ENPP1, ENTPD6, EOMES, EPAS1, EPHA4, EPHB2, EPOR, EPS15L1, ERAP1, ERBB2, ERO1A, ESR1, ESR2, ESRP1, ESRP2, ESYT1, EXOSC4, EXTL2, EYA4, F3, FAAH, FAM149A, FAM181A, FAM3B, FAM76B, FAM89B, FANCM, FBN1, FBN2, FBXO22, FBXO3, FBXO32, FBXO5, FCGR2B, FCGR3A, FCN3, FDXR, FEM1A, FEM1C, FFAR2, FGB, FGD6, FGF2, FGFR1, FGR, FKBP1A, FLNA, FLYWCH2, FMO5, FMOD, FMR1, FNBP1L, FNDC3A, FOSB, FOXD4L1, FOXJ1, FOXO1, FOXP3, FRMPD1, FSHB, FTL, FUBP3, FXYD1, FZD4, FZD7, G0S2, GAB1, GABARAP, GABARAPL1, GABRA4, GANAB, GAS2, GBA1, GBP1, GBP2, GCGR, GCK, GDF5, GFRA1, GJD2, GK, GLA, GLDC, GLRA1, GMFG, GNAZ, GNB1, GNG12, GNG13, GNL3, GNLY, GOLGA1, GOLGA7, GOLGA8H, GOT2, GPHRA, GPR160, GPR3, GPRC5A, GPX4, GRHL2, GRHL3, GRIA1, GRIN2C, GRIN3B, GRINA, GSR, GSTA4, GTPBP2, GUCY1A1, GUSB, GYS1, H1-4, H2AX, H2BC12, H2BC13, H2BC14, H2BC3, H2BC5, H4C5, HBA2, HBS1L, HCAR3, HDAC2, HDAC7, HEG1, HERPUD1, HEXIM2, HGF, HHIP, HIF1AN, HIP1R, HIPK2, HK1, HLA-DMA, HLA-DQA1, HLA-DRA, HMG20B, HMGCS1, HMGCS2, HMGXB4, HMMR, HNRNPA2B1, HNRNPH1, HOMER3, HOPX, HOXA1, HOXC13, HPF1, HPGD, HRAS, HS3ST6, HSBP1, HSD17B1, HSD17B2, HSP90B1, HSPA4, HSPB1, HSPB8, HSPD1, HSPH1, HTATIP2, ICAM2, ICE2, ID3, IDE, IER3, IFI35, IFIT1, IFITM1, IFNA4, IFNA6, IFNAR2, IGFBP4, IGFBP5, IGFBP7, IGLL1, IKZF5, IL18RAP, IL2, IL20RB, IL21, IL23A, IL7R, ILF2, IMP4, ING4, INPP4B, INSL6, INSR, IPO4, IQCJ, IQGAP1, IRF6, IRS1, IRX1, ISCA1, ISG15, ISG20, ISL2, IST1, ITGA10, ITGA6, ITIH2, IVL, IZUMO1, JRK, JTB, JUP, KAT2B, KCNH5, KDM4B, KEAP1, KHDC4, KHK, KHSRP, KIAA1755, KIF15, KIF20A, KIF2A, KIF4B, KISS1R, KLF5, KLHDC9, KLHL27, KLHL5, KLHL9, KLK1, KPNA1, KRT18, KRT72, KRT8, KRT83, KYNU, LAD1, LAMC2, LAMP2, LAP3, LDOC1, LENG8, LGALS1, LGI1, LGR4, LHB, LHFPL2, LIMK1, LIN7A, LIPC, LIPG, LIPH, LITAF, LMNB1, LMNB2, LMO7, LMOD1, LNX2, LONP1, LOX, LPAR2, LPIN2, LPL, LRG1, LRMDA, LRRC4B, LRRC8C, LSP1, LXN, LYAR, LYPD3, LYPLA2, MAB21L3, MACF1, MACIR, MACO1, MACROH2A1, MAD2L1, MAGEA12, MAGI2, MAP2K2, MAP2K7, MAP3K2, MAP3K3, MAP3K6, MAP4K1, MAP6, MAPK11, MAPK14, MAPT, MATN1, MAU2, MBD3L2, MBL2, MBNL1, MBP, MC2R, MCL1, MCM10, MCM3, MCM6, ME1, MED21, MED25, MEF2A, MELK, MELTF, MERTK, MFAP5, MFF, MGAT3, MGLL, MGP, MIB1, MLLT11, MLNR, MLST8, MMP13, MMP14, MMP2, MMP25, MMP9, MMUT, MPDZ, MPL, MPPED2, MREG, MRPL10, MRPL2, MRPL46, MRPL50, MRPS16, MRPS22, MRPS33, MT1HL1, MTOR, MTREX, MVB12B, MYB, MYBL2, MYC, MYCL, MYCN, MYH10, MYL12A, MYOF, MYOG, MZF1, NAA10, NAA25, NAA30, NACC2, NAMPT, NCBP1, NCOA3, NDFIP1, NDRG1, NDUFB1, NDUFS6, NDUFS8, NEDD4L, NET1, NEURL1B, NFATC1, NFIC, NFIL3, NFKB2, NFYA, NHERF1, NKAIN4, NLE1, NNAT, NOB1, NOC4L, NONO, NPEPPS, NPPB, NPW, NQO1, NR1H3, NR4A3, NRAS, NRP1, NRP2, NSF, NSMF, NT5DC2, NT5E, NTRK3, NTS, NUDCD2, NUP133, NUP205, NUP85, OAS3, OGA, OGDHL, OLFM1, OLFML1, OLFML3, OLIG2, OPRPN, OR3A1, OR5M3, ORC4, OSBP2, OSMR, OTUD7A, PADI2, PAICS, PALMD, PAM, PARD6A, PARP12, PATZ1, PBLD, PC, PCDH7, PCF11, PCGF1, PCP4L1, PCSK6, PCTP, PDCD4, PDCD6, PDE3B, PDE4D, PDE4DIP, PDGFB, PDGFRA, PDS5A, PDZK1IP1, PDZRN4, PEA15, PER2, PEX11B, PF4, PFKP, PGA3, PGF, PGM5, PGPEP1, PGRMC1, PHLDA3, PIAS2, PIEZO1, PIK3CA, PIK3CD, PIK3CG, PITPNB, PITX1, PKIA, PKIB, PKN2, PLA1A, PLCB1, PLD3, PLEKHO2, PLG, PLK2, PLPP3, PLS1, PLVAP, PLXNB2, PNISR, PNN, PODXL, POLD2, POLD3, POLE2, POLR2B, POLR2F, POLR2J, POSTN, POU2AF1, PPID, PPIP5K2, PPM1A, PPP1CA, PPP1R10, PPP2R1B, PPP2R2A, PPP2R3B, PPP2R5C, PPP3CA, PRC1, PRDM1, PRDX3, PRDX4, PRDX5, PRKACB, PRKAG1, PRKAG2, PRKAR2A, PRKAR2B, PRKCE, PRKG2, PRMT1, PRNP, PROK2, PROZ, PRPF19, PRR5, PRSS12, PRSS23, PRSS3, PRTN3, PSAT1, PSEN1, PSMA2, PSMB10, PSMC6, PSMD12, PSMD14, PSMD6, PSMD9, PSME3, PSME4, PSPC1, PTBP2, PTGER4, PTGFR, PTK2B, PTMA, PTPN6, PTPRC, PTPRD, PTTG1, PURB, PWWP3B, QDPR, QSOX1, RAB10, RAB1A, RAB7A, RAB9A, RABEP2, RABGGTB, RAC1, RAD23A, RAD54L, RAG1, RAI14, RALGAPB, RALGDS, RAMP2, RASSF5, RB1, RBM14, RBM7, RBMS1, RCOR3, RECQL, REEP5, REPIN1, RETREG1, RFC3, RFFL, RFLNA, RGS20, RGS3, RHOA, RHOH, RILPL1, RIMKLA, RIPK2, RMP64, RNASE9, RND1, RND3, RNF19B, RNF44, ROCK2, ROMO1, RPA1, RPA2, RPH3AL, RPL18, RPL24, RPL27A, RPLP2, RPS15, RPS16, RPS24, RPS4Y1, RPS5, RPS9, RSPO2, RUBCNL, RUNDC3B, RUNX2, RUNX3, RUVBL2, RYK, S100A14, S100B, SAMD12, SAMD4A, SAMHD1, SARAF, SART1, SART3, SAT1, SATB1, SCCPDH, SCD, SCGB3A1, SDF2, SDHB, SEC23B, SEC24D, SECTM1, SEPTIN6, SERGEF, SERPINA6, SERPINA9, SERPINB10, SERPINB4, SFN, SFPQ, SFT2D3, SFXN3, SGCB, SGPL1, SGPP1, SGSM2, SH2D5, SH3GL3, SHKBP1, SHOC2, SHROOM2, SIGIRR, SIK3, SINHCAF, SKP1, SLAMF6, SLAMF7, SLBP, SLC10A3, SLC12A2, SLC14A2, SLC15A2, SLC18A2, SLC19A1, SLC1A3, SLC22A1, SLC25A13, SLC25A15, SLC25A16, SLC25A5, SLC26A7, SLC30A7, SLC31A2, SLC44A4, SLC4A3, SLC6A19, SLC7A5, SLC8B1, SLCO2B1, SMAD1, SMAD3, SMARCA4, SMARCA5, SMARCD3, SMC2, SMC3, SMC4, SMG8, SMIM15, SMN1, SMOC2, SMPD4, SMURF1, SMYD1, SNAI2, SNAPC3, SNRPB, SNRPD3, SNTB2, SNX3, SORL1, SOS1, SOX11, SOX4, SP110, SPAG4, SPAG5, SPARC, SPECC1, SPEF1, SPOCK2, SPOCK3, SQLE, SREK1IP1, SRP72, SRRT, SRSF4, SRSF6, SSBP1, SST, SSX4, ST14, ST6GALNAC2, ST8SIA4, STAM, STARD3, STAT1, STAT5A, STAT5B, STK24, STK38L, STMN1, STRN, STX1B, STXBP3, SUB1, SULT1C2, SULT1E1, SUMO1, SUMO4, SUPT4H1, SUSD2, SYBU, SYCP2, SYNGR2, SYNPO2L, SYT11, TACSTD2, TAF1, TAF11, TAF12, TAF4, TAF6L, TALDO1, TAOK3, TAP1, TARDBP, TBC1D25, TBP, TBX20, TBX3, TBX6, TCF7, TCTN1, TDG, TENT5A, TERF2, TES, TFAP2A, TFB1M, TFCP2L1, TGFB1, TGFBR1, TGFBR3, TGIF1, THBD, THBS2, THBS3, THBS4, THEM4, TIMP3, TINF2, TJP2, TK1, TLE4, TLE5, TLN2, TLR2, TM4SF18, TMA16, TMCO4, TMED10, TMEM14A, TMEM164, TMEM200C, TMEM255A, TMEM268, TMEM35A, TMEM37, TMPO, TMPRSS2, TNFRSF11B, TNNC1, TNRC6B, TNS2, TNS3, TOM1L1, TOMM20, TP53I3, TPBG, TPR, TPX2, TRAF3, TRAF5, TRIB3, TRIM2, TRIM22, TRIM27, TRIM37, TRNT1, TRPC1, TSC2, TSC22D2, TSFM, TSNAX, TSSK2, TST, TTC3, TTC9B, TTLL4, TUBA1A, TUBA4A, TUBB3, TUBE1, TUFT1, TXN, TXNIP, U2AF1, UBALD2, UBB, UBE2C, UBE2D1, UBE2L3, UBE2R2, UBE2V2, UBL3, UBP1, UBR4, UBR5, UEVLD, UGT2B15, UHMK1, UHRF1, UHRF2, UNC119B, UNC13B, UPP1, UQCRB, USP1, USP44, USP5, UTP14A, VAV2, VCAN, VEZF1, VKORC1L1, VLDLR, VMA12, VOPP1, VPS25, VPS37C, WAS, WASHC3, WDR75, WDR81, WIPF2, WNT10B, WNT6, WWP2, XRCC6, YME1L1, YOD1, YPEL2, YRDC, YWHAB, ZBTB17, ZBTB45, ZBTB6, ZCCHC8, ZDHHC14, ZER1, ZFHX3, ZHX2, ZMYND8, ZNF146, ZNF165, ZNF189, ZNF22, ZNF224, ZNF24, ZNF266, ZNF324, ZNF347, ZNF385A, ZNF43, ZNF529, ZNF57, ZNF672
